Paper: PMC4971735
Source: Rummagene, which extracts columns of genes from supplementary tables. Genes are given as human symbols even where the study used another organism, and not in the table's order.

Column: ijbsv12p0964s2.xlsx-S3_C3A_in_time-Transcript_levels_normalized_to_first_time_point
Caption: Table S2-S6  Click here for additional data file
Genes (11): CPS1, ARG1, OTC, CEBPA, GLUL, NR1I2, SLC10A1, HNF4A, AFP, ALB, TF

Column: ijbsv12p0964s2.xlsx-S5_HepaRG_vs_C3A_transcripts-Unnamed_0
Caption: Table S2-S6  Click here for additional data file
Genes (17): CYP3A4, AFP, OTC, ARG2, CPS1, SLC10A1, TF, ARG1, NR1I2, ALB, GLS, CYP2B6, HNF4A, CEBPA, CYP3A7, SLCO1B1, GLS2
